Paper: PMC4096609
Source: Rummagene, which extracts columns of genes from supplementary tables. Genes are given as human symbols even where the study used another organism, and not in the table's order.

Column: nihms-550284.nxml--Gene
Caption: not. The top 50 differentially expressed genes are listed based on the best p-values (**Table 1**)  Top 50 differentially expressed genes between AI responders (n=27) and AI non-responders (n=23)SUSD3PRRT2DISP1GPR6RHBDL1KCNE4ANXA9MYL5ESR1GON4HLXB9LRRC50PTGER3PDE4AC4A|C4BARTNSELENBP1SMYD3MAPTABATRUNDC1GREB1SEMA3CKRT19GDF15SIAH2SLC39A6SYTL4CELSR1KCNK15LTC4SHPNKRTHA7ATP7BTNFRSF10CATP6V1G2GJA1GRPCA12ANKRD42ARRB1LRG1PLA2G10HOXA10BAI2MAP3K12ATHL1ELA2BPCGF2
Genes (48): PDE4A SMYD3 GRP SEMA3C TNFRSF10C DNAAF1 CELSR1 RUNDC1 RHBDL1 GPR6 PCGF2 PGGHG SUSD3 ATP6V1G2 PTGER3 DISP1 KRT37 ANKRD42 HOXA10 ABAT SYTL4 GON4L ATP7B GDF15 ARTN MYL5 MNX1 KCNK15 SELENBP1 SLC39A6 LTC4S KRT19 MAPT ESR1 HPN GJA1 PRRT2 SIAH2 LRG1 ARRB1 MAP3K12 PLA2G10 GREB1 ANXA9 ADGRB2 KCNE4 CA12 CELA2B
